Paper: PMC8557999
Source: Rummagene, which extracts columns of genes from supplementary tables. Genes are given as human symbols even where the study used another organism, and not in the table's order.

Column: 13619_2021_Article_97.nxml--Genes
Caption: are powerful tools for identifying disease mechanisms and for developing new therapies. To date, **2**  Summarization of the ocular disease models using ROsRPGRUSH2ARP2CRB1NRLPRPF31TRNT1PDE6BCLN3NR2E3RP17RPE65CEP290AIPL1CRXOPTNSPTLC1VSX2MYCNOSRB1ABCA4RS1
Genes (21): ABCA4, AIPL1, CA4, CEP290, CLN3, CRB1, CRX, NR2E3, NRL, OPTN, PDE6B, PRPF31, RB1, RP2, RPE65, RPGR, RS1, SPTLC1, TRNT1, USH2A, VSX2
